Paper: PMC11997571
Source: Rummagene, which extracts columns of genes from supplementary tables. Genes are given as human symbols even where the study used another organism, and not in the table's order.

Column: fcdhc-06-1527076.nxml-Table_1-Gene
Genes (8): GCK TCF7L2 CDKAL1 MTNR1B KCNQ1 KCNJ11 IRS1 IGF2BP2
